Gene lists read by software from the paper's tables and supplementary files (Rummagene). Names were converted to human gene symbols, whatever the organism studied; row order is not kept.

Genes (12): BGN ATXN2 C1QA MAP2K1 LCN2 C3 C1QC APCS RBP4 MAP2K2 YWHAZ AR
Column: 415_2024_Article_12509.nxml-Table_3-Gene

Paper: PMC11377651
